Paper: PMC10015316
Gene lists read by software from the paper's tables and supplementary files (Rummagene). Names were converted to human gene symbols, whatever the organism studied; row order is not kept.

Column: etm-25-04-11867.nxml--Gene
Caption: 4B and C. Pathological specimens were almost negative for all driver genes, except KRAS (**Table I**)  Detection of genes mutationsEGFRHER2KRASALKBRAFPI3KAL861QTRIM4VAMP2NRG1CD74
Genes (9): CD74 TRIM4 BRAF VAMP2 ALK KRAS ERBB2 EGFR NRG1
